Paper: PMC11910375
Gene lists read by software from the paper's tables and supplementary files (Rummagene). Names were converted to human gene symbols, whatever the organism studied; row order is not kept.

Column: mmc1.pdf-0-Biotracker_fold_change
Genes (13): SLC2A1 PGK1 SDHB ATP5PF UQCRB HK2 MT-CO1 PDHA1 MT-ATP8 MT-ND1 NDUFA8 MT-CYB LDHA
